Paper: PMC11362026
Gene lists read by software from the paper's tables and supplementary files (Rummagene). Names were converted to human gene symbols, whatever the organism studied; row order is not kept.

Column: CTM2-14-e70000-s002.xlsx-Table_S3-Unnamed_5
Genes (454): CRYBG2, AGXT, LRRC32, DCAF4L2, COL12A1, TMEM240, HSPG2, SNAPC5, RRBP1, FSIP2, CAPN9, S100A14, MAGEC2, LMOD1, CDHR4, SPN, CCDC71, MAGEB6, ABHD16B, LGALS7, RPS15, AIFM2, FOXM1, LRRC75B, CACNG8, SIGLEC9, TYROBP, IFI27, REP15, PLA2G2C, DEFB110, RASL12, CFLAR, SFTA2, RELT, PGLYRP2, SLC17A4, TSPO2, HCK, TRIP10, MROH1, CCL4, CLEC12A, BAAT, SLC7A7, KLHDC7A, DNAAF19, LRRIQ1, OR5M1, PHLDB1, LSG1, RHOC, ATP6V0C, ZDHHC7, SNCG, HCST, HTR2C, SHANK3, PDZK1, FAM3D, TTC39A, CYP4A11, DPM3, CD68, UQCRHL, CENPP, STK17B, KRT13, ARHGEF17, PNMA8B, SOWAHA, IGFBP5, ENG, C11orf91, CDH16, GIMAP6, ACTN1, ZFHX3, FCN3, EXOC3L2, SPNS3, HPX, CEACAM6, STBD1, CKB, SH2D3A, RARRES2, CA14, KRTAP9-7, ELN, OR4C16, DSG3, REM2, BACE2, OR5J2, ARHGAP45, APOC3, ASB2, CD86, GJB4, PEX11A, VASN, HSPB8, DUOX2, SULT1C4, KIRREL2, MED15, RAMAC, AGT, GPR132, ZEB2, MANBAL, TMEM278, HMGA1, PKN3, LIPH, LTBR, CSPG4, TMEM209, REG1B, CYP3A5, BEST1, LGI4, CELA2A, IRAG2, CDH1, TBXA2R, PDGFRB, REG1A, IGFBP1, FBLIM1, UNC93B1, PEG3, CD84, CA9, CD300LB, ITGAX, UPK1B, RNF186, RDH5, GLS2, SPRED3, SCIMP, CLDN4, LIM2, CDC42EP2, ZNF83, LRRC70, PILRA, CCL3, SUPT6H, TMEM204, C11orf96, NFKBID, GUCY1B1, CFAP276, ADPRH, IL18, PRSS8, GPR183, HLA-DQA1, ST3GAL3, ZDHHC1, DCAF8L2, MMP1, PLEKHA2, SPIB, NUPR1, C6orf118, LAPTM5, IL10RA, NR0B2, COL4A2, AKR7A3, SLC22A7, SBK3, IZUMO1, CYSRT1, PALM2AKAP2, ARLN, PPP1R16A, OR4C15, ELF3, SOX18, TLR2, CD72, GGN, ADCY7, FOXS1, RGS1, COL4A1, ACR, OST4, C2CD4D, SOX15, SIGLEC14, DNASE1L1, LYL1, PLA2G5, EGFL7, INKA1, RDH16, GATA2, CD160, AHNAK2, KRT15, SPNS2, CD2, PPM1M, CHST3, KNOP1, CSF1, WNT10B, FAM110D, LOXL2, APOBEC3A, RASGRP2, CD1C, RNF223, KRT19, NXNL2, DPEP2, C19orf33, CCN1, CHEK2, CD79A, NOVA2, OCLN, ALDOB, ADGRE2, SDS, MARVELD2, GATA1, PLVAP, BHLHA15, CLDN5, MRGPRF, TYMS, MS4A7, LRG1, CALML5, ZFP82, UBA2, ARL2BP, COL1A1, SERPINA4, CD83, NR1I2, GPR61, GPT, MALL, ERLN, NR1I3, B3GNT7, FUT1, ADAP1, LY6G6C, BLOC1S1, ZIM2, COTL1, C1orf105, CDH7, EGFL8, ENTPD6, RPL10L, MT1M, CD5, MXRA8, REC8, ADAP2, DEFB1, TTLL10, CD101, PTGIR, CD80, SOD2, HSD11B1, GJA4, RIT2, TP53INP1, ATP6V1E2, TPPP3, RBP4, B3GNT2, PPCDC, MYBPHL, MAGEB5, MIPEP, STX3, GPATCH3, ACY3, TFF1, IL10, PCK1, BIK, C1QTNF1, FBXO27, LRCH2, COL9A2, GJB1, HAL, FXYD1, OR5AP2, NOS3, SIGLEC7, HDGFL1, MPZL2, SERPINH1, CYP3A7, KRT23, SAXO4, KHDRBS2, PUS3, THEMIS2, POTEC, NPFF, FCGR2A, CPXCR1, JAK3, LAIR1, LCN6, MATCAP1, TRIML1, PPP1R14A, SERPINA3, TIMP3, MT1A, MS4A1, MSR1, FAM167B, ZNF705A, BCL6B, CELA2B, FOXL1, ATAD3C, LOXL1, MST1R, GJB3, SULT2A1, TMEM35B, AGTR2, CREB3L2, CDH5, HLA-DRA, DAAM2, SLC33A2, RAP1GAP, PCSK7, RNF135, CCDC17, LSM5, TAF13, CCR9, KCNK7, S100A16, GNGT2, SIN3B, C1QC, SLC52A3, SERPINA1, CRISPLD2, ACP1, FXYD7, SPANXN3, C19orf84, AADAC, HSPA6, GYPE, HGH1, RNASE13, LILRA5, FPR1, PTAFR, AKR1C1, C1QB, TRAM1L1, NOTCH3, POU3F3, CTSK, ZSCAN9, TUSC2, MYRF, LIF, FPR3, PGF, KIAA0753, IFITM10, BRD4, MED18, KAT8, IGFBP7, HOXA3, TM6SF1, FXYD2, TBX22, TIE1, CNTN3, ZNF610, HOXA4, GUCA2A, CLEC11A, IRF2BP1, ZNF471, IFI30, S100A6, PECAM1, MAGEB18, SPDYC, PDZD9, MMP19, C1orf116, CYLC2, GPBAR1, RHOV, CSF1R, PRR32, OR8K3, MAGEB10, LDOC1, ACP2, C1orf198, SIRPB2, COL6A2, SELENOP, OR5M8, RAMP2, BHMT, DNASE2B, REG3A, UBE2NL, CREB3L3, MYH16, IRF5, STX1A, CXorf51B, ANKRD65, LPO, KCNJ5, APOC2, GARIN6, MFRP, SH3BGRL, ZSCAN18, CNTN6, CLDN7, OSM, FMO5, APCS, HEPN1, C3orf52, HEYL, DCDC2B, ARRDC5, PGC

Column: CTM2-14-e70000-s002.xlsx-Table_S4-Table_S4_Top_100_chromatin-accessible_feature_genes_of_C1_and_C2
Genes (79): ALDH1A1, FSTL1, ZFAND6, MTHFS, APOF, FMO5, CPED1, PCSK6, IDI2, PCK1, TLCD4, TFR2, ABCC9, SLC35B2, RCOR3, DNAJB1, ALDOB, PITPNB, ETNK2, LAX1, SLC19A3, TRABD, EPB41L4B, KRTAP5-6, ZFAND5, C3, QDPR, SDS, AGT, TBCEL, TXNIP, SERPINA4, UPP2, PPP3R2, PIAS1, FOS, RBP5, NEB, SPATA9, RHOBTB3, ALB, C1orf226, CDO1, F10, RAB29, STBD1, EGR1, ZNF215, PPP2R1B, DGCR6, TF, KRTAP5-5, POLR3GL, DHX36, TSPYL4, AVPR1A, HSP90AA1, SLC2A4RG, FMR1, TMEM204, BST1, CCDC196, DDR2, HYAL4, FOSB, KRTAP5-8, USP30, ATRN, C5, TMEM37, SLC38A4, CTSO, SPATA46, ALKBH2, LRTM3, HDC, TOX, PCSK1, GNB5

Column: CTM2-14-e70000-s002.xlsx-Table_S4-Unnamed_1
Genes (83): MSI1, ATP6V0C, HROB, NKPD1, SLC25A45, THOC6, ANXA2, RFFL, TNFRSF11A, MTMR11, OAF, S100A16, MYADM, EIF4G1, BEST1, SERPINE1, DPM2, MYO15B, PIM3, NUTF2, BCL9L, MAP2K3, ABCC2, EPHA2, IL15RA, MMP19, NPC1, KNG1, LTB4R2, PPP2CB, ANKLE2, SMOX, DOT1L, CLCF1, CDC34, VASP, MEAF6, AQP3, SGMS2, PLIN2, HMOX1, HMGA1, FAM131A, FADS1, CHMP1B, AGRN, CUTC, CARD10, AGPAT2, TMT1B, CIDEB, AKAP12, FLII, PPP2CA, BHLHA15, FTH1, MRNIP, EEIG1, FADS2, TRIM56, PIP5KL1, SPSB1, C19orf33, PXDC1, POLR1G, PIP5K1A, ARHGAP17, IRAK2, SHB, KRT20, ANXA11, FLNA, KRT7, CSRNP1, ZC3H12A, TNFRSF12A, CCN1, SLC5A10, SACK1G, CLDN6, PTPRH, SQSTM1, EIF5A
